Source: Rummagene, which extracts columns of genes from supplementary tables. Genes are given as human symbols even where the study used another organism, and not in the table's order.

Genes (33): STAT3, STAT5B, WT1, KDM6A, NSD2, ZNF292, XPO1, NPM1, NT5C2, MYD88, NF1, STAT6, POT1, MPL, TNFRSF14, RHOA, PAX5, PIK3CA, PIGA, PTEN, SRP72, MEF2B, KIT, ZRSR2, KMT2C, NOTCH2, NOTCH1, KMT2D, MGA, JAK3, PHF6, KRAS, KDM5C
Column: IANN_A_2164610_SM9445.doc-0-Gene
Caption: Supplemental Material  Click here for additional data file

Paper: PMC9851264
